Gene lists read by software from the paper's tables and supplementary files (Rummagene). Names were converted to human gene symbols, whatever the organism studied; row order is not kept.

Genes (5): PTEN PRKAR1A APC WRN DICER1
Column: v1.xml-Table_1-Genes

Paper: PMC10763075
